Paper: PMC11989054
Gene lists read by software from the paper's tables and supplementary files (Rummagene). Names were converted to human gene symbols, whatever the organism studied; row order is not kept.

Column: cells-14-00529.nxml-Table_1-Gene
Genes (9): ANGPT4 BDNF CSF3R FGF2 GAPDH IL10 MBP MPZ PMP22
